Paper: PMC8889743 (part 1 of 2)
Gene lists read by software from the paper's tables and supplementary files (Rummagene). Names were converted to human gene symbols, whatever the organism studied; row order is not kept.

Column: 12943_2022_1546_MOESM11_ESM.xlsx-Table_S15-Unnamed_5; 12943_2022_1546_MOESM2_ESM.xlsx-Table_S2-Unnamed_5
Caption: of 215 RBPs involving deaminase, endonuclease, helicase and splicing factor in GBM (Additional file **11**)  Additional file 11: Table S15. The differential expression profiles of 215 RBPs that associated with circRNA biogenesis in GBM
Genes (215): ADAR, ADARB1, ADARB2, AGO2, AGO3, AHNAK, AHNAK2, APEX1, AQR, C1QBP, C9orf78, CDK12, CELF1, CELF2, CELF3, CIRBP, CLK2, CLK3, CPSF3, CWC22, DAZAP1, DBR1, DCLRE1C, DDX1, DDX10, DDX17, DDX18, DDX19A, DDX19B, DDX20, DDX21, DDX23, DDX24, DDX27, DDX28, DDX31, DDX39A, DDX39B, DDX3X, DDX3Y, DDX41, DDX42, DDX43, DDX46, DDX47, DDX49, DDX5, DDX50, DDX51, DDX52, DDX54, DDX55, DDX56, DDX6, DDX60L, DHX15, DHX16, DHX29, DHX30, DHX33, DHX34, DHX36, DHX37, DHX38, DHX40, DHX57, DHX8, DHX9, DICER1, DIS3, DROSHA, DYRK1A, EDC3, EIF4A1, EIF4A2, EIF4A3, ELAC1, ELAC2, ERCC1, ESRP1, ESRP2, FASTK, FEN1, FMR1, FUS, FXR1, FXR2, G3BP1, GRSF1, HABP4, HELZ2, HNRNPA1, HNRNPA2B1, HNRNPF, HNRNPH1, HNRNPH2, HNRNPH3, HNRNPK, HNRNPL, HNRNPLL, HNRNPU, HSPA1A, HSPA8, IGHMBP2, JMJD6, KHDRBS1, KHDRBS3, LARP7, LAS1L, MAGOH, MBNL1, MBNL2, MBNL3, METTL16, MOV10, MRPL44, NCBP1, NOB1, NOVA1, NOVA2, NSRP1, NUCLEOLIN, NUDT16, NUP98, NYNRIN, PCBP4, PELO, POLR2A, POP1, POP4, POP5, POP7, PPP1R8, PQBP1, PRDX6, PRPF19, PTBP1, PTBP2, PTBP3, PUF60, QKI, RAD50, RBFOX1, RBFOX2, RBM10, RBM11, RBM12, RBM12B, RBM15, RBM15B, RBM20, RBM22, RBM23, RBM24, RBM25, RBM3, RBM38, RBM39, RBM4, RBM42, RBM5, RBM7, RBM8A, RBMX, RBMXL1, RCL1, REXO4, RNASET2, RNPS1, RPP21, RPP25, RPP30, RPP38, RPP40, RPS13, RPS26, RPS3, RRP1B, SAP18, SF1, SF3B4, SFSWAP, SKIC2, SLC38A2, SMG6, SMU1, SND1, SNRNP200, SNRNP70, SNW1, SON, SRPK1, SRPK2, SRSF10, SRSF12, SRSF3, SRSF4, SRSF5, SRSF6, SRSF7, SRSF9, SUPV3L1, TATDN1, THRAP3, TIA1, TRA2A, TRA2B, TSN, TSNAX, U2AF2, UPF1, YTHDC1, YTHDC2, ZC3H10, ZNF326

Column: 12943_2022_1546_MOESM10_ESM.xlsx-Table_S14-Unnamed_6
Caption: of cancer, and the detailed upregulated and downregulated circRNAs are listed in Additional file **10**  Additional file 10: Table S14. The expression profiles of 1209 differentially expressed circRNAs identified in this study
Genes (859): A2ML1, AARS1, ABCA13, ABCA3, ABCA6, ABCD3, ABHD2, ACACB, ACADM, ACER2, ACSF3, ACSL3, ACTR3B, ADAMTS19, ADAMTS6, ADGRB3, ADGRL3, AFF2, AFF3, AFTPH, AGAP1, AGTPBP1, AKAP11, AKAP12, AKAP7, AKR1A1, AKT3, AMBRA1, AMOTL1, AMY2B, ANK3, ANKAR, ANKIB1, ANKS1B, ANO4, APBB2, ARAP2, ARCN1, ARHGAP10, ARHGAP12, ARHGAP21, ARHGAP26, ARHGAP29, ARHGAP32, ARHGAP5, ARHGAP6, ARHGEF12, ARHGEF19, ARHGEF26, ARHGEF7, ARID2, ARL8B, ARMC9, ARSL, ASAP1, ASB3, ASH1L, ASPH, ASPHD1, ASXL3, ATAD2, ATE1, ATF7IP2, ATG2B, ATG5, ATOSA, ATP2B1, ATP2B4, ATP5F1C, ATP6V1H, ATP8A1, ATP8B4, ATP9A, ATP9B, ATRNL1, ATXN10, AURKA, BACE2, BANP, BARD1, BBS9, BCL11B, BCL2L13, BCO2, BIRC6, BLTP1, BMAL2, BMP1, BMPR1A, BMPR2, BNC2, BOC, BRINP3, BRIP1, BRWD3, BTBD10, BTBD7, BTBD9, C2CD5, CACHD1, CACNA1C, CACNA1E, CACNA2D1, CACNB2, CADPS, CADPS2, CALCRL, CAMK2G, CANX, CAP2, CAPN15, CARF, CARMIL1, CASP8AP2, CATSPERE, CBX7, CCDC134, CCDC14, CCDC148, CCDC158, CCDC91, CCNB1, CCSER1, CCT2, CDC14B, CDC42BPA, CDCA7, CDK13, CDK14, CDON, CDYL2, CELF2, CELSR1, CEP128, CEP170, CEP192, CEP70, CEP85L, CERS6, CES2, CHD2, CHD7, CHPT1, CHST15, CLASP1, CLEC16A, CLIP1, CLK1, CLMP, CLOCK, CNOT2, CNST, CNTN4, CNTNAP3B, CNTNAP5, COG6, COL24A1, COL4A5, CORO1C, CPQ, CPSF6, CREBRF, CRIM1, CRPPA, CSE1L, CSGALNACT2, CSPP1, CSRNP2, CTBP1, CTC1, CUL5, CUX2, CWC22, CWC27, CYP24A1, CYP2U1, DCAF17, DCLK2, DEGS1, DENND2A, DENND4A, DEPTOR, DGKB, DGKD, DGKE, DGKH, DGKI, DHRS3, DHTKD1, DIP2C, DLG1, DLG2, DLGAP2, DMD, DMGDH, DNA2, DNAAF11, DNAAF5, DNAH14, DNAJC1, DNAJC6, DNM3, DOCK1, DOCK11, DOCK4, DPY19L1, DPY19L2, DPYD, DUSP16, DYNC2LI1, ECD, EDIL3, EEA1, EED, EEPD1, EFCAB6, EHBP1, EHD2, EIF3H, EIF4E3, EIF4G3, ELAVL2, ELF2, ELMO1, EMILIN2, ENC1, ENO3, EPB41L2, EPB41L4B, EPB41L5, EPHA5, EPHB4, EPSTI1, ERBB4, ERBIN, ERC1, ERC2, ERCC6L2, ERP44, ESYT2, ETFA, ETNK1, ETV6, EVI5, EXOC6B, FAF1, FAM114A2, FAM120A, FAM169A, FAM228B, FASTKD1, FAT1, FAT3, FBXL17, FBXO38, FBXO7, FBXW4, FEZ2, FGD4, FGD6, FGGY, FKBP8, FMN1, FMN2, FMNL2, FN1, FNDC3B, FNIP1, FOCAD, FOXJ3, FOXN2, FOXO1, FOXO3, FOXP1, FSIP1, FUT8, FYB2, GABBR2, GABRA2, GABRA4, GABRB2, GABRG3, GALNT18, GANAB, GAS2, GAS7, GCLM, GDI2, GFRA1, GLCCI1, GLCE, GLI3, GLIS1, GLIS2, GLIS3, GLS2, GMPS, GNAO1, GNB1, GNB4, GPATCH2L, GPLD1, GPSM2, GRHL2, GRK4, GRM8, GTF2I, GUCY1A1, HAS2, HDAC4, HDGFL3, HECTD1, HECW1, HECW2, HERC4, HFM1, HIBADH, HIF1A, HIF3A, HIPK3, HMGCL, HMGCLL1, HMGCS1, HOMER1, HPRT1, HTR4, HUWE1, HYCC1, IARS1, ICA1, ICA1L, IFT46, INPP5A, INTU, IPCEF1, IPO9, IQCJ-SCHIP1, IQCK, ISOC1, ITGA1, ITGA7, ITGA8, ITGB8, ITM2B, ITPR2, JCAD, JPH1, KANK2, KANSL1L, KAT6B, KATNAL2, KCNH1, KCNH5, KCNH7, KCNK2, KCNMA1, KCNN2, KDM1A, KDM4B, KDM8, KHDRBS3, KIF6, KITLG, KLHL2, KLHL24, KLHL8, KMT2C, KMT2E, L3MBTL4, LAPTM4B, LCLAT1, LDB2, LDLRAD3, LEPROTL1, LIFR, LMBR1, LMBRD1, LMO1, LONP2, LPGAT1, LPXN, LRBA, LRCH3, LRIG1, LRP5, LRRC7, LRRFIP1, LRRK2, LUZP2, MACC1, MAGI1, MAGI2, MAML2, MAN1A2, MAN2A1, MAP2K4, MAP3K1, MAP3K13, MAP3K4, MAP3K5, MAP4K3, MAP7, MARCHF6, MARK1, MCTP1, MCTP2, ME2, MED13, MEIS3, MET, METTL3, METTL6, MGST2, MID1, MID2, MINDY3, MKLN1, MLIP, MLYCD, MNAT1, MNT, MPPED2, MPZL1, MROH1, MRS2, MSANTD1, MSRA, MTCL1, MTHFD2L, MTR, MTUS1, MVB12B, MYCBP2, MYH9, MYO10, MYO16, MYO5A, MYO9A, MYOCD, MYSM1, MYT1L, N4BP2L2, NALCN, NAPEPLD, NAV3, NBAS, NBEA, NCOA2, NCOA3, NCOR2, NDC1, NDST3, NEIL3, NEK7, NELL2, NEMF, NF1, NFASC, NFIB, NFIX, NID1, NLGN1, NLK, NOX4, NPAS3, NPHP1, NPHP3, NR3C2, NRIP1, NRXN1, NRXN3, NSD1, NSD2, NT5DC3, NTNG1, NTRK2, NTRK3, NUP205, NUP54, NUSAP1, OGA, OGDH, OMA1, OPHN1, OSBPL1A, OXCT1, PAK3, PAK5, PALLD, PAN3, PANK2, PARD3B, PARP8, PCCA, PCDH7, PCLO, PCMTD1, PCNX2, PCSK5, PDCD4, PDE4D, PDE4DIP, PDE5A, PDE7B, PDE8A, PDK1, PDLIM5, PDS5A, PDXK, PEX5L, PGAP1, PHF14, PHIP, PHKB, PHLDB2, PIAS2, PICALM, PIK3C2B, PIK3R2, PIK3R3, PIPOX, PJA2, PLCE1, PLCL1, PLCL2, PLEKHH2, PLEKHM1, PLOD2, PLPP4, PLPPR4, PLPPR5, PLXNB1, PLXNC1, PMS1, POF1B, POLI, PPFIA1, PPFIA2, PPHLN1, PPIL4, PPP1R13B, PPP2R3A, PPP6R2, PRDM2, PRDM5, PRELID2, PREX2, PRKACB, PRKAR1B, PRKCB, PRKD3, PRKG1, PROX1, PRUNE2, PSD3, PSMB1, PTBP2, PTBP3, PTGR1, PTK2, PTN, PTPN12, PTPN13, PTPN4, PTPRM, PUM1, QDPR, QSER1, R3HDM1, RAB11FIP1, RAB23, RAB27A, RAB31, RAB3IP, RAD18, RALGAPA1, RANBP17, RAPGEF5, RARS1, RASAL2, RASGRF2, RASGRP1, RBBP8, RBFOX1, RBM26, RBPMS, REEP1, RELL1, REPS1, RERE, RFX3, RGS12, RHOBTB3, RICTOR, RILPL1, RIMBP2, RIMS1, RIMS2, RNF13, RNF180, RNF19B, RNF216, RNF217, ROBO1, ROBO2, ROCK1, RPH3AL, RPS5, RPS6KA5, RPS6KC1, RREB1, RTN3, RUNX1, RUNX1T1, RUSC2, RYR2, SAMD4A, SASH1, SATB1, SATB2, SBF2, SCMH1, SCN7A, SCP2, SDCCAG8, SDK1, SEL1L3, SEMA3C, SEMA3D, SENP6, SEPSECS, SEPTIN11, SEPTIN9, SERGEF, SERPINE2, SETBP1, SFMBT2, SGMS1, SGPL1, SH3D19, SH3GL3, SH3PXD2A, SHPRH, SIK3, SIPA1L2, SKA3, SKIL, SLAIN1, SLC12A2, SLC16A10, SLC19A2, SLC20A2, SLC22A3, SLC25A16, SLC26A4, SLC26A7, SLC27A6, SLC30A7, SLC33A1, SLC35F5, SLC38A1, SLC38A6, SLC39A10, SLC39A5, SLC43A1, SLC4A10, SLC4A4, SLC4A7, SLC7A2, SLC7A6, SLC8A1, SLC8A3, SLC9D1, SLCO5A1, SLF1, SMAD2, SMAD5, SMAP1, SMARCC1, SMO, SMOC2, SMTN, SNRK, SNTG1, SNX13, SNX25, SNX6, SOBP, SOD2, SORBS1, SOX5, SOX6, SP100, SP140L, SPAG16, SPAG9, SPATA6, SPECC1, SPEG, SPEN, SPIDR, SRBD1, SSBP2, ST18, ST3GAL6, ST6GAL2, ST6GALNAC6, STAG1, STAM, STAMBPL1, STIL, STK3, STK33, STK39, STON1, STT3B, STXBP4, STXBP5, STXBP5L, SUCLG2, SUCO, SULF2, SUMF1, SUPT3H, SV2B, SVIL, SYN3, SYNE1, SYNE2, SYNJ1, SYT1, SYTL3, TAB2, TACC1, TANC1, TANC2, TANGO6, TARS3, TASOR, TBC1D1, TBC1D12, TBC1D4, TBC1D5, TBCK, TBX5, TC2N, TCAF1, TCEA1, TCERG1L, TCF12, TCF4, TENM1, TENM3, TENT4A, TET1, TET2, TEX9, TFDP2, THRB, THSD1, TIAM1, TINAGL1, TJP1, TLCD4, TLL1, TMEFF1, TMEM116, TMEM128, TMEM131L, TMEM132D, TMEM181, TMEM260, TMEM62, TMOD3, TMTC1, TMTC2, TNFRSF1A, TNFRSF21, TNIK, TOGARAM1, TPST1, TRABD2A, TRIM24, TRIO, TRPC1, TRPM7, TRPS1, TTBK2, TTC13, TTC19, TTC3, TTC39C, TTLL11, TULP4, TUT7, TXNDC11, TXNRD3, UBAP2, UBAP2L, UBE2Q2, UBE3A, UBQLN1, UCHL3, UGGT2, UGP2, UHRF2, UNC13C, UNC79, URI1, USO1, USP24, USP3, USP33, UTP18, UTP4, UTRN, VAPA, VCAN, VPS13C, VRK1, VRK2, VWA3A, VWA8, WDR41, WDR59, WDR7, XKR9, XPNPEP3, XPO1, XRN2, YTHDF2, YY1AP1, ZBTB10, ZBTB20, ZBTB46, ZCCHC2, ZCCHC4, ZDBF2, ZDHHC20, ZEB1, ZFAND6, ZFAT, ZFX, ZFYVE26, ZKSCAN1, ZMYM2, ZMYND11, ZNF208, ZNF292, ZNF418, ZNF462, ZNF483, ZNF532, ZNF608, ZNF638, ZNF652, ZNF81, ZNRF2, ZSWIM5

Column: 12943_2022_1546_MOESM8_ESM.xlsx-Table_S11-Unnamed_6
Caption: functions in fundamental cellular processes. In addition, we found 439 circRNAs with TSI ≥ 0.**8**  Additional file 8: Table S11. The expression profiles of 439 tissue-specific circRNAs
Genes (335): ABR, ACTR3B, ADAMTS19, ADARB1, ADGRB3, ADGRV1, AFF4, AGAP1, AGTPBP1, AKT3, ANK3, ANKIB1, ANKS1B, ANO4, APC, APP, ARAP2, ARFGEF3, ARHGAP32, ARHGAP5, ARHGAP8, ARHGEF7, ARMC2, ARSB, ARSL, ASPH, ASPHD1, ATE1, ATG2B, ATG5, ATP2B1, ATP8A1, ATP9A, ATP9B, ATRNL1, ATXN7, BAZ1A, C2CD5, CACNA1E, CACNB4, CALCRL, CCDC30, CCDC66, CCDC88A, CCDC9, CD44, CDC42BPA, CDC42BPB, CDH20, CDK13, CDK8, CDYL, CEP170, CGNL1, CLPX, CNTN1, CNTNAP5, CNTRL, COG6, CSMD3, CSPP1, CUL5, CWC22, CYP2C19, DENND1A, DGKB, DGKH, DGKI, DLG1, DMD, DNAH14, DNAJB12, DNAJB6, DNAJC6, DNM3, DPP10, DPY19L1, DPYSL2, DZIP3, EEF1AKMT1, EEFSEC, EFCAB13, EIF4G3, EMC2, ENGASE, EPB41L4B, ESRP1, ETFA, FAM135A, FAM169A, FAM171B, FBXL17, FBXO38, FBXO9, FIP1L1, FMN1, FMN2, FOCAD, FSIP1, FTO, GABRB2, GALNT13, GAS2, GLCCI1, GLIS1, GLIS3, GLS2, GNAO1, GOLM2, GOLPH3, GPATCH1, GPSM2, GREB1L, GRK4, GSE1, HABP4, HADHB, HDGFL3, HECTD1, HECW1, HERC1, HFM1, HGD, HMGCLL1, HMGCS1, HNRNPM, HOMER1, ICA1, IL20RB, INTS6L, IPCEF1, ITGA7, ITGB6, KAT6B, KCNH1, KCNH7, KCNN2, KDM1A, KHDRBS3, KIAA1549L, KIF20B, KLHL24, LARP1B, LDLR, LMBR1, LPAR3, LPXN, LRBA, LRCH3, LRRC7, LRRFIP1, MACF1, MAGI1, MAGI2, MAN1A2, MAN2A1, MAP4K5, MAP7, MARK1, MCF2L2, MCTP1, MCTP2, MED12L, MEIS3, MID1, MINDY3, MITD1, MLIP, MNAT1, MPPED2, MSRA, MTUS1, MVB12B, MYH11, NALCN, NBAS, NCOA2, NDST3, NFASC, NLGN4X, NPAS3, NPEPPS, NPNT, NR5A2, NRXN1, NRXN2, NRXN3, NTNG1, NTRK2, NTRK3, ORC4, ORC5, OSBPL1A, PAK3, PAK5, PARD3, PARP8, PATL1, PCLO, PCNX2, PCSK6, PDE4B, PDE4DIP, PDE5A, PEX5L, PHACTR1, PHACTR3, PHC3, PHF21A, PICALM, PLEKHH2, PLPPR5, PNN, POLR2A, PPFIA2, PPP2R2B, PRDM2, PRKACB, PROX1, PSMB1, PSMD5, PTGR1, PTK2, PTPRM, PUM1, R3HDM1, RAPGEF5, RBFOX1, RBM26, RBM39, RCAN3, RERE, RFC1, RGL3, RIMBP2, RIMS1, RIMS2, RNF138, RNF144A, RNF168, RNF180, RNF216, RNF220, RPS6KA5, RPS6KC1, RSL1D1, RTN4, RYK, SAFB2, SATB2, SCN7A, SCN8A, SDCCAG8, SDF4, SEMA3D, SEPTIN11, SERGEF, SH3GL3, SHC2, SHPRH, SHQ1, SIRT5, SLAIN1, SLC12A2, SLC16A10, SLC26A4, SLC26A7, SLC2A13, SLC30A7, SLC38A6, SLC39A10, SLC39A5, SLC4A10, SLC4A7, SLC8A1, SLC8A3, SLK, SLTM, SMAP1, SMARCA5, SMC3, SMOC2, SNTG1, SOX5, SPHKAP, ST6GAL2, STAM, STAMBPL1, STK39, STXBP5L, SUPT3H, SYN3, SYNE1, SYT1, SYTL3, TARS3, TBC1D4, TBX5, TENM3, TIAM1, TMED2, TMEFF1, TMEM132D, TMEM232, TNIK, TOLLIP, TPRG1, TTC19, TTLL11, TULP4, TUSC3, UBAP2, UBE2D2, UBE2Q2, UBR3, UBXN2A, UGGT2, UGP2, UNC79, USP7, UTRN, UXS1, VAMP3, VAPB, VCAN, VEGFC, VMP1, VRK2, VWA3A, WDR17, WDR7, WWC3, YPEL2, ZFYVE16, ZNF208

Column: 12943_2022_1546_MOESM6_ESM.xlsx-Table_S9-Unnamed_5
Caption: (Additional file 4: Fig. S1A and Additional file 5: Table S8), of which 1042 (**6**)  Additional file 6: Table S9. The expression profiles of 1765 tissue-specific protein-coding genes
Genes (1745): A1BG, A1CF, A2ML1, AADAC, ABAT, ABCA2, ABCA3, ABCB11, ABCB4, ABCC2, ABCC6, ABCG5, ABCG8, ACAA1, ACAA2, ACADSB, ACBD7, ACE, ACMSD, ACOT12, ACOX2, ACP3, ACP5, ACSBG1, ACSL1, ACSL6, ACSM2A, ACSM2B, ACSM3, ACSM5, ACTN2, ACY1, ADAM22, ADAM23, ADAMDEC1, ADAMTS8, ADARB2, ADCY1, ADCY2, ADCYAP1R1, ADD2, ADGRB1, ADGRB2, ADGRB3, ADGRF5, ADGRL3, ADGRV1, ADH1A, ADH1B, ADH4, ADH6, ADH7, ADI1, ADORA1, ADRA1A, ADRB1, ADTRP, AFAP1L2, AFM, AGAP2, AGER, AGMAT, AGMO, AGR2, AGT, AGXT, AGXT2, AHSG, AIFM3, AJAP1, AK5, AKAP6, AKR1B10, AKR1C1, AKR1C4, AKR1C8, AKR1D1, AKR7A3, ALB, ALDH1L1, ALDH3A1, ALDH3B1, ALDH3B2, ALDH4A1, ALDH6A1, ALDH8A1, ALDOB, ALDOC, ALOX12, ALOX5, AMBP, AMDHD1, AMER2, AMN, AMPH, ANG, ANGPTL3, ANGPTL6, ANGPTL8, ANK2, ANKRD22, ANKRD29, ANKS1B, ANKS4B, ANLN, ANOS1, ANPEP, ANXA1, ANXA10, ANXA8, ANXA8L1, AOC1, AOX1, AP3B2, APBA2, APC2, APCS, APLN, APLP1, APOA1, APOA2, APOA5, APOB, APOC1, APOC2, APOC3, APOC4, APOE, APOF, APOH, AQP3, AQP4, AQP8, AQP9, AR, ARG1, ARHGDIG, ARHGEF15, ARMH4, ARNT2, ARPP21, ARSL, ASGR1, ASGR2, ASIC1, ASPDH, ASPG, ASPHD1, ASPNAT, ASS1, ASTN1, ASTN2, ATCAY, ATF5, ATG9B, ATL1, ATP10B, ATP1A2, ATP1A3, ATP1B2, ATP2B2, ATP2C2, ATP5ME, ATP8A2, ATRNL1, AZGP1, B3GALT5, B3GAT1, B3GNT3, B3GNT7, B4GALNT1, B4GALNT4, B4GALT6, BAALC, BAAT, BAIAP3, BARX1, BARX2, BASP1, BCAN, BCL2A1, BCL2L14, BCL2L15, BCL6B, BCO2, BDH1, BEX1, BHMT, BHMT2, BMP5, BMP7, BMP8A, BNIPL, BPIFB1, BPIFB2, BRINP1, BRINP2, BRINP3, BRSK1, BRSK2, BSN, BTBD8, BTNL3, BTNL8, BTNL9, C10orf90, C11orf87, C16orf89, C19orf33, C1QL3, C1QTNF4, C1R, C1S, C2, C3, C4A, C4B, C4BPA, C4BPB, C5, C6, C6orf132, C8A, C8B, C8G, C9, C9orf152, CA1, CA10, CA11, CA2, CA4, CA5A, CA7, CABP1, CACNA1A, CACNA1B, CACNA1E, CACNA2D2, CACNB1, CACNB4, CACNG7, CADM2, CADM3, CADM4, CADPS, CALCRL, CALML3, CALY, CAMK2A, CAMK2B, CAMK2N1, CAMK4, CAMKK1, CAMKV, CAPN14, CAPNS2, CARNS1, CASKIN1, CASS4, CAV1, CBLN2, CBR3, CBS, CCDC136, CCK, CCL11, CCL15, CCL16, CCL18, CCL20, CCL28, CCN5, CCSAP, CD55, CD5L, CD93, CDA, CDC42EP5, CDCA7, CDH10, CDH16, CDH17, CDH18, CDH20, CDH5, CDHR1, CDHR2, CDK18, CDK5R1, CDK5R2, CDO1, CDX1, CDX2, CEACAM5, CEACAM7, CELF3, CELF4, CELF5, CEND1, CERCAM, CERS3, CES1, CES3, CETP, CFB, CFH, CFHR1, CFHR2, CFHR3, CFHR4, CFHR5, CFI, CFP, CFTR, CGREF1, CHADL, CHD5, CHGB, CHI3L1, CHIT1, CHL1, CHN1, CHP2, CHRM1, CHST13, CHST5, CHTF8, CIDEB, CIT, CLCA1, CLCA2, CLCA4, CLCN4, CLDN1, CLDN10, CLDN11, CLDN14, CLDN18, CLDN3, CLDN7, CLDN8, CLEC14A, CLEC4G, CLEC4M, CLIC5, CLIP3, CLRN3, CLSTN2, CMBL, CMTM5, CNDP1, CNFN, CNIH2, CNKSR2, CNN1, CNP, CNR1, CNTFR, CNTN1, CNTN2, CNTNAP1, CNTNAP2, CNTNAP4, COL18A1, COL23A1, COL6A6, COL7A1, COLEC10, COLEC11, COLGALT2, CORO2B, CORO6, CP, CPA4, CPAMD8, CPB2, CPEB1, CPLX1, CPLX2, CPN1, CPN2, CPNE5, CPNE6, CPQ, CPS1, CPT1C, CPXM1, CRABP1, CRABP2, CRCT1, CREB3L3, CREG2, CRHBP, CRISP3, CRMP1, CRNN, CRP, CRYAA, CRYBG2, CRYGN, CRYM, CSMD1, CSPG5, CSRNP3, CSTA, CSTB, CTH, CTNNA2, CTNND2, CTSE, CTXN1, CUX2, CX3CR1, CYB5A, CYP1A2, CYP27A1, CYP2A6, CYP2A7, CYP2B6, CYP2C18, CYP2C19, CYP2C8, CYP2C9, CYP2D6, CYP2E1, CYP2J2, CYP2S1, CYP39A1, CYP3A4, CYP3A43, CYP3A5, CYP3A7, CYP46A1, CYP4A11, CYP4A22, CYP4B1, CYP4F11, CYP4F2, CYP4F3, CYP8B1, CYSRT1, DAO, DAPL1, DAPP1, DBI, DBNDD1, DCLK1, DCLK2, DCXR, DDN, DDT, DEFB1, DENND2C, DEPDC7, DGAT2, DGKB, DGKI, DHRS11, DHTKD1, DIO1, DIO2, DIRAS1, DIRAS2, DLG2, DLG4, DLGAP1, DLGAP3, DLL4, DMBT1, DMGDH, DNAJC22, DNAJC6, DNASE1L3, DNER, DNM1, DNM3, DOC2A, DOCK3, DOK6, DPP10, DPP6, DPYS, DPYSL4, DPYSL5, DRAM1, DRC11, DSC2, DSC3, DSG1, DSG3, DSP, DTNA, DUOX2, DUOXA2, DUSP26, DUSP5, DYNAP, DYNC1I1, EBP, ECHS1, ECM1, EDN1, EDNRA, EEF1A2, EFHD1, EFNB3, EFR3B, EGFL6, EHF, EHHADH, ELAVL2, ELAVL3, ELAVL4, ELFN2, ELMOD1, EMP1, EMP2, ENC1, ENDOU, ENHO, ENO2, ENO3, ENTPD8, ENTREP1, EPAS1, EPCAM, EPGN, EPHA7, EPHX1, EPS8L1, EPS8L3, ERBB4, ERC2, ERMN, ERN2, ERO1A, ERRFI1, ESPL1, ESPN, ESR1, ETHE1, ETNK2, ETNPPL, EVA1A, EVPL, EXOC3L4, EXTL1, F10, F11, F12, F13B, F2, F2RL1, F5, F7, F9, FA2H, FABP1, FABP5, FABP7, FADS2, FAH, FAIM2, FAM107A, FAM131B, FAM162B, FAM163B, FAM167A, FAM169A, FAM171B, FAM181B, FAM222A, FAM25A, FAM3D, FAM81A, FAT2, FAT3, FBP1, FBXL16, FBXO2, FBXO41, FCER1A, FCGBP, FCHO1, FCN2, FDCSP, FER1L6, FETUB, FEZ1, FGA, FGB, FGF1, FGF12, FGF13, FGFBP1, FGG, FGL1, FGR, FLG, FMN2, FMO2, FMO3, FMO5, FNDC1, FOLR1, FOXA3, FOXE1, FOXG1, FRMD5, FRRS1L, FSD1, FSD1L, FST, FTCD, FUOM, FUT9, FXYD3, FXYD7, FYB2, G6PC1, GABBR2, GABRA1, GABRA2, GABRA4, GABRA5, GABRB1, GABRB2, GABRB3, GABRD, GABRG1, GABRG2, GABRP, GAD1, GAD2, GAL3ST3, GALNT15, GALNT17, GALNT9, GAMT, GAP43, GAS2, GATA2, GATM, GBP4, GBP6, GBP7, GC, GCG, GCGR, GCKR, GCNT3, GDAP1, GDF1, GFAP, GGT6, GHR, GJA5, GJB1, GJB2, GJB5, GJB6, GKN1, GKN2, GLDC, GLDN, GLRB, GLS2, GLTP, GLTPD2, GLYAT, GLYATL1, GLYCTK, GNA15, GNAO1, GNAZ, GNG3, GNLY, GNMT, GOLGA7B, GOLT1A, GPA33, GPAM, GPC3, GPD1, GPIHBP1, GPLD1, GPM6A, GPM6B, GPR15, GPR158, GPR15LG, GPR35, GPR37, GPR37L1, GPR75, GPR87, GPRC5A, GPRC5B, GPRIN1, GPT, GPT2, GPX3, GRAMD1B, GRAMD2A, GRB14, GRHL1, GRHL3, GRHPR, GRIA1, GRIA2, GRIA3, GRIA4, GRIK2, GRIN1, GRIN2A, GRIN2B, GRIN2C, GRM3, GRM5, GSDMC, GSTA1, GSTA2, GUCA2A, GUCA2B, GUCY2C, GYS2, H1-1, H1-5, H2AC12, H2AC13, H2AC14, H2AC16, H2AC7, H2BC12, H2BC13, H2BC14, H2BC3, H2BC9, H3C11, H3C12, H3C2, H3C3, H3C6, H3C7, H4C12, H4C13, HAAO, HABP2, HAL, HAMP, HAND2, HAO1, HAO2, HAPLN2, HBB, HCN2, HECW1, HEPACAM, HEPACAM2, HEPH, HES6, HGD, HGFAC, HHATL, HHEX, HHLA2, HIGD1B, HILPDA, HJV, HK2, HLA-DQA1, HLA-DRB1, HLA-DRB5, HMCN1, HMGCS2, HOGA1, HOXA10, HOXA13, HOXB13, HOXB6, HOXD10, HP, HPCA, HPCAL4, HPD, HPN, HPR, HPX, HRG, HS3ST3B1, HSD11B1, HSD11B2, HSD17B13, HSD17B2, HSD17B6, HSPA12A, HSPB1, HSPB6, HSPB7, HYAL1, ICAM1, ICAM5, ID4, IGF2, IGFALS, IGFBP1, IGFBP3, IGFBPL1, IGFL1, IGSF10, IGSF11, IGSF21, IHH, IL17D, IL18, IL1RAPL1, IL1RN, IL20RB, IL33R, IL36A, IL7R, ILDR2, INA, INHBA, INHBC, INHBE, INMT, INPP5J, INS-IGF2, INSIG1, INSL5, INSYN1, IPCEF1, IQSEC3, IRX2, IRX3, ISM1, ISX, ITGB3, ITGBL1, ITIH1, ITIH2, ITIH3, ITIH4, ITLN1, ITLN2, IVL, IYD, JCHAIN, JPH3, JPH4, JUP, KANK3, KBTBD11, KCNA2, KCNB1, KCNC1, KCNC2, KCNH1, KCNH3, KCNIP2, KCNIP4, KCNJ10, KCNJ15, KCNJ16, KCNJ3, KCNJ4, KCNJ9, KCNK3, KCNMB1, KCNMB4, KCNN1, KCNQ1, KCNQ2, KCNQ3, KCNQ5, KCNS3, KCNT1, KCTD16, KDM8, KHDRBS3, KHK, KIAA0513, KIAA1549L, KIF1A, KIF21B, KIF3A, KIF3C, KIF5A, KIF5C, KLHL14, KLHL32, KLK1, KLK10, KLK11, KLK12, KLK13, KLK6, KLK7, KLK8, KLKB1, KMO, KNDC1, KNG1, KRT13, KRT14, KRT15, KRT16, KRT17, KRT20, KRT4, KRT5, KRT6A, KRT6B, KRT6C, KRT7, KRT78, KRT80, LAD1, LAMC3, LAMP3, LBP, LCAT, LCE3D, LCN12, LCN2, LEAP2, LECT2, LEFTY1, LGALS2, LGALS4, LGALS7, LGALS7B, LGI1, LGI3, LHX2, LIMCH1, LIME1, LINGO1, LIPC, LIPF, LIPG, LMCD1, LMOD1, LMTK1, LMTK3, LONRF2, LPA, LPCAT1, LPCAT2, LPL, LRATD1, LRG1, LRP1B, LRP2, LRRC19, LRRC2, LRRC26, LRRC31, LRRC36, LRRC4, LRRC4B, LRRC4C, LRRC7, LRRC75A, LRRK2, LRRN1, LRRN4, LRRTM2, LRRTM3, LRRTM4, LSAMP, LY6D, LY6H, LYNX1, LYPD2, LYPD3, LZTS3, MAB21L2, MAB21L4, MAG, MAGI2, MAL, MAP1A, MAP1B, MAP2, MAP3K10, MAP6, MAP6D1, MAP7D2, MAPK10, MAPK8IP1, MAPK8IP2, MAPT, MARVELD3, MASP1, MASP2, MAST1, MAST3, MAT1A, MBL2, MBP, MCEMP1, MCF2L2, MEGF10, MEIS3, MEP1A, MGAT4C, MGAT5B, MGST1, MISP, MLC1, MLLT11, MLXIPL, MMD2, MME, MMP16, MMP17, MNMIP1, MOBP, MPP2, MPPED1, MPPED2, MPZL2, MRO, MS4A12, MS4A15, MSLN, MSR1, MST1, MT1G, MT2A, MT3, MTCL3, MTHFD1, MTHFS, MTMR11, MTMR7, MTTP, MTURN, MUC12, MUC13, MUC15, MUC2, MUC21, MUC3A, MUC4, MUC5AC, MUC5B, MYB, MYH11, MYO1A, MYO5A, MYO7B, MYOC, MYRF, MYT1L, MYZAP, NACAD, NADK2, NALCN, NAP1L2, NAP1L3, NAP1L5, NAPB, NAPSA, NAT2, NAT8, NAV3, NCAM1, NCAM2, NCAN, NCCRP1, NCDN, NCS1, NDNF, NDRG4, NDUFS5, NDUFS6, NECAB1, NECTIN1, NECTIN4, NEFM, NELL2, NETO1, NEU4, NEURL1, NGEF, NKAIN2, NKAIN4, NKD2, NKG7, NKX2-1, NKX6-2, NLGN1, NLGN3, NLGN4X, NMNAT2, NMU, NNAT, NNMT, NOL4, NOVA1, NOX1, NPAS3, NPC1L1, NPTX1, NPTXR, NPW, NR0B2, NR1H4, NR1I2, NR1I3, NRARP, NRCAM, NRG3, NRGN, NRIP3, NRN1, NRSN1, NRXN1, NRXN2, NSG1, NSG2, NSMF, NTM, NTRK2, NTRK3, NXPE1, NXPE4, NYAP1, OGDHL, OIT3, OLFM1, OLFM2, OLFM4, OLIG1, OLIG2, OLR1, OMG, ONECUT1, OPALIN, OPCML, ORM1, ORM2, OSGIN1, OTC, OTOS, OTUD7A, OVOL1, P2RY12, PACSIN1, PADI1, PAH, PAK3, PANK1, PAQR4, PAQR6, PAX8, PAX9, PBLD, PBX4, PC, PCDH10, PCDH12, PCDH9, PCDHGC5, PCK1, PCK2, PCLO, PCP4, PCSK1N, PCSK2, PCSK6, PDE8B, PDGFRL, PDLIM3, PDZD4, PDZK1, PEBP4, PECR, PEG3, PEMT, PERP, PET100, PEX5L, PFKFB1, PGA3, PGA4, PGA5, PGBD5, PGC, PGD, PGF, PGLYRP2, PGM2L1, PHACTR1, PHACTR3, PHYH, PHYHIP, PHYHIPL, PI3, PIANP, PIGR, PIGZ, PIPOX, PITX1, PKHD1L1, PKIB, PKLR, PKP1, PKP2, PKP3, PLA2G12B, PLA2G2A, PLA2R1, PLAC8, PLEKHB1, PLEKHH2, PLG, PLGLB1, PLGLB2, PLIN2, PLIN4, PLIN5, PLN, PLP1, PLPPR1, PLPPR4, PLS1, PLXNB3, PMP2, PNMA2, PNMA8A, PNMA8B, PNPLA3, PODXL2, POLR2J2, PON1, PON3, POPDC2, POU3F3, PPFIA2, PPFIA3, PPFIA4, PPL, PPP1R13L, PPP1R14C, PPP1R14D, PPP2R2B, PPP2R2C, PRAP1, PRF1, PRG4, PRKAR1B, PRKCB, PRKCG, PROC, PRODH2, PROX1, PROZ, PRR15, PRR18, PRRT2, PRSS22, PRSS27, PRTG, PRX, PSCA, PSD2, PSRC1, PTGR1, PTPN5, PTPRB, PTPRD, PTPRN, PTPRN2, PTPRT, PTPRZ1, PXMP2, QKI, QPRT, RAB38, RAB3A, RAB3C, RAB6B, RAET1E, RAET1L, RALYL, RANBP3L, RAP1GAP, RAPGEF4, RARRES2, RASGRF1, RASGRF2, RASL10A, RBFOX1, RBFOX3, RBP4, RBP5, RBPMS2, RDH16, REEP2, REEP6, REG1A, REG3A, REG4, RFTN2, RGCC, RGL3, RGN, RGS16, RGS4, RGS7, RGS7BP, RHBDL3, RHCG, RHOV, RIDA, RIMBP2, RIMS1, RIMS2, RIMS3, RIMS4, RNASE7, RNF157, RNF208, RNFT2, ROBO4, RORB, ROS1, RPH3A, RPL11, RPL27, RPL35A, RPL36, RPL36A, RPS10-NUDT3, RPS18, RPS24, RPS27, RPS29, RPS6KL1, RTKN2, RTN1, RUNDC3A, S100A1, S100A11, S100A12, S100A14, S100A16, S100A2, S100A7, S100A8, S100A9, S100B, SAA1, SAA2, SAA4, SACK1A, SACK1B, SAMD9, SARDH, SATB2, SBSN, SCAMP5, SCD5, SCEL, SCG2, SCG3, SCG5, SCGB1A1, SCGB3A1, SCGB3A2, SCN1A, SCN2A, SCN2B, SCN3A, SCN3B, SCN8A, SCUBE3, SDS, SEC14L2, SEC14L5, SELENOP, SEMA3D, SEMA6B, SEPTIN3, SEPTIN4, SEPTIN5, SERPINA1, SERPINA10, SERPINA11, SERPINA3, SERPINA4, SERPINA5, SERPINA6, SERPINA7, SERPINB1, SERPINB13, SERPINB2, SERPINB3, SERPINB4, SERPINB5, SERPINC1, SERPIND1, SERPINE1, SERPINF1, SERPINF2, SERPING1, SERPINI1, SEZ6L, SEZ6L2, SFN, SFTPA1, SFTPA2, SFTPB, SFTPC, SFTPD, SH3GL2, SH3GL3, SH3TC2, SHANK1, SHBG, SHC3, SHISA2, SHISA4, SHMT1, SHROOM4, SI, SIM2, SLAIN1, SLC10A1, SLC11A1, SLC12A5, SLC12A8, SLC13A5, SLC17A1, SLC17A2, SLC17A3, SLC17A4, SLC17A7, SLC17A9, SLC1A2, SLC1A3, SLC22A1, SLC22A10, SLC22A17, SLC22A25, SLC22A31, SLC22A7, SLC22A9, SLC24A2, SLC25A10, SLC25A15, SLC25A18, SLC25A29, SLC25A47, SLC26A1, SLC26A2, SLC26A3, SLC26A4, SLC26A7, SLC27A2, SLC27A5, SLC28A1, SLC28A2, SLC2A2, SLC30A10, SLC34A2, SLC35F1, SLC37A4, SLC38A4, SLC39A5, SLC39A8, SLC43A1, SLC47A1, SLC4A10, SLC4A3, SLC4A5, SLC4A8, SLC51A, SLC5A11, SLC5A3, SLC5A8, SLC6A1, SLC6A12, SLC6A15, SLC6A17, SLC6A4, SLC7A11, SLC7A14, SLC7A2, SLC8A2, SLC9A2, SLC9A3, SLCO1A2, SLCO1B1, SLCO1B3, SLCO1C1, SLIT1, SLITRK1, SLITRK5, SLPI, SLURP1, SMAD6, SMIM24, SMLR1, SMOC1, SMOC2, SMYD1, SNAP25, SNAP91, SNCA, SNCB, SNPH, SNTG1, SOSTDC1, SOWAHA, SOX10, SOX2, SOX8, SPINK1, SPINK4, SPINK5, SPINK7, SPN, SPOCK1, SPOCK3, SPP1, SPP2, SPRR1A, SPRR1B, SPRR2A, SPRR2B, SPRR2D, SPRR2E, SPRR2F, SPRR3, SPTBN4, SRCIN1, SRGAP3, SSC5D, ST18, ST6GAL1, ST6GAL2, ST6GALNAC1, ST8SIA3, ST8SIA5, ST8SIA6, STAB2, STEAP3, STMN1, STMN2, STMN3, STMN4, STX1A, STX1B, STXBP1, STXBP5L, SUCNR1, SULT1A1, SULT1B1, SULT1C2, SULT2A1, SULT2B1, SULT4A1, SUSD2, SV2A, SV2B, SVOP, SYN1, SYNDIG1, SYNGR1, SYNGR3, SYNPR, SYP, SYT1, SYT11, SYT13, SYT15, SYT4, SYT5, SYT7, TACSTD2, TAFA2, TAFA5, TAGLN3, TAT, TBR1, TBX2, TBX3, TBX4, TBX5, TCEAL7, TCERG1L, TCF21, TDO2, TEK, TESPA1, TF, TFAP2A, TFAP2C, TFF1, TFF2, TFF3, TFR2, TG, TGM1, TGM2, TGM3, THRSP, THY1, TKFC, TLCD4, TM4SF4, TM4SF5, TMCC2, TMEFF1, TMEFF2, TMEM100, TMEM125, TMEM130, TMEM132A, TMEM132B, TMEM144, TMEM151A, TMEM151B, TMEM154, TMEM176A, TMEM176B, TMEM178A, TMEM178B, TMEM179, TMEM235, TMEM278, TMEM40, TMEM59L, TMEM82, TMIGD1, TMOD2, TMPRSS11A, TMPRSS11B, TMPRSS11D, TMPRSS11E, TMPRSS6, TMT1B, TNFRSF11A, TNFRSF11B, TNR, TNS4, TP63, TPD52L1, TPM2, TPO, TPPP, TRABD2A, TREM1, TRIM29, TRIM9, TRMT9B, TRPM6, TSC22D4, TSHR, TSPAN1, TSPAN13, TSPAN7, TSPAN8, TTBK1, TTC36, TTC9, TTC9B, TTLL7, TTPA, TTR, TTYH1, TTYH2, TUBB2A, TUBB2B, TUBB3, TUBB4A, TXN, TYRO3, UBE2QL1, UCHL1, UGT1A1, UGT1A3, UGT1A4, UGT1A6, UGT1A7, UGT1A8, UGT1A9, UGT2B10, UGT2B15, UGT2B4, UGT2B7, UGT3A1, UGT8, UNC13A, UNC13C, UNC5A, UNC79, UNC80, UPB1, UPK3B, UROC1, USH1C, VEGFC, VEGFD, VEPH1, VGF, VGLL3, VIL1, VIP, VNN1, VSIG1, VSIG10L, VSNL1, VSTM2A, VSTM2B, VSTM2L, VTN, VWF, VXN, WASF1, WASF3, WDR17, WDR72, WDR86, WIF1, WSCD1, WSCD2, XDH, YJEFN3, ZBED2, ZDHHC22, ZG16, ZNF185, ZNF365, ZNF483, ZNF486, ZNF536, ZNF711, ZNF750
